Paper: PMC12868538
Gene lists read by software from the paper's tables and supplementary files (Rummagene). Names were converted to human gene symbols, whatever the organism studied; row order is not kept.

Column: 12672_2026_Article_4383.nxml-Table_2-id
Genes (129): CNR1 LIPE ZNF362 NFKBIA ACTN1 SLC43A3 TPM1 CASP1 SEMA4A ADGRG5 KIAA0930 SEC14L1 CARD16 TTYH3 DHRS2 CD38 EVI2B LHX2 NECTIN2 FOXP2 PSMB5 GSTO2 CYSLTR1 MYO1E APBB1IP CITED1 TMCC3 ATP8A1 ZNF358 CD276 LOC728392 NIN EML1 ICAM3 CRIP3 DDN PPP1R3F GALNT3 TUBB6 NRP2 MYO5B TLR4 SAMD4A LPXN ALCAM KCNN3 CRIP1 APOL4 C1orf198 TRAT1 NCS1 CYTH4 SPRY4 NRIP1 NDUFS4 TES PPP1R13B PHF2 GPD2 LRRC8C NCAM1 VDR ADA2 WAS GAGE8 WIPI1 RINL RAB37 GPC6 BAIAP2L1 DUSP4 XAGE1A LRP11 ITGAL GPX7 EVI2A CTSS ARHGDIB PARM1 NCAM2 ANXA1 ZNF671 EGR1 CCDC92 BTK SAMD9 XAGE1B SHISAL2A FKBP3 ALOX5AP NIPAL3 ZNF100 PREB LYL1 CPLX1 UNC5C CD37 FAM13B NCKAP1 FKBP11 BSCL2 KCNK1 PAGE5 TEX19 ADSS1 MAGEA9B CD53 LTBP1 TUBA1A GNG10 BTBD3 ARHGAP15 GATM PLXNB1 PTPRS SYNPO RASA4B IFI16 HOXB9 KHDRBS3 STOM ARID5B SAMD9L CXCR3 TLR9 NLRP1 BIN1 PNOC S100A10

Column: 12672_2026_Article_4383.nxml-Table_3-Gene
Genes (25): SAMD9 SLC43A3 LYL1 ALCAM LTBP1 PPP1R13B ARID5B NECTIN2 IFI16 EGR1 NCKAP1 VDR S100A10 TUBA1A NCS1 FKBP11 SEC14L1 EVI2B ANXA1 SAMD9L LRRC8C CRIP1 CD53 STOM PNOC

Column: 12672_2026_Article_4383.nxml-Table_4-Gene_symbol
Genes (5): LTBP1 PNOC CRIP1 ARID5B IFI16

Column: 12672_2026_4383_MOESM2_ESM.docx-2-Gene
Genes (6): IFI16 PNOC ARID5B CRIP1 LTBP1 GAPDH

Column: 12672_2026_4383_MOESM3_ESM.xlsx-Sheet1-Supplementary_Table3_DEGs_between_high-_and_low-risk_groups
Genes (62): CTSW CDCA5 RACGAP1 FOXM1 CDK1 IFIT1 KIF20A NCAPH C12orf75 VCAM1 CORO1A PHF19 PBK A1BG RRM2 DTL CEP55 EIF1AY XK PF4 IFI44L ALDH2 RPS4Y1 NDC80 PTPRZ1 CRIP1 FABP5 SHCBP1 KDM5D WEE1 PECAM1 KIF14 FIRRM E2F8 GBA3 SELENOM HJURP CD79A KIF11 NUSAP1 CD163 CTHRC1 SLC2A10 ASPM UBE2T NUF2 PPBP ISG15 IFI16 CPVL AMIGO2 TMEM45A MOXD1 MAGEA6 NEK2 KIF21B NVL SLC46A3 LHX8 TOP2A CENPK TAGLN2
